Paper: PMC8657887
Source: Rummagene, which extracts columns of genes from supplementary tables. Genes are given as human symbols even where the study used another organism, and not in the table's order.

Column: ijms-22-12969.nxml--Gene_Name
Caption: were also detectable in the secretomes of the fetal in vivo samples (Figure 6D,E, **Table 1**)  List of 17 proteins, which are highly expressed both in injured fetal cartilage in vivo and in fetal inflamed MSCs in vitro. Calculated q-value regarding protein identification confidence was 0 for all listed proteinsCTGFDKK3EMILIN1FBN2FBLN5INHBAIGFBP5NID1NID2OLFML2BPOSTNPXDNPDGFRLRap1bsFRP2SERPINF2TGFBI
Genes (15): CCN2 DKK3 EMILIN1 FBLN5 FBN2 IGFBP5 INHBA NID1 NID2 OLFML2B PDGFRL POSTN PXDN SERPINF2 TGFBI
